Paper: PMC12358800
Gene lists read by software from the paper's tables and supplementary files (Rummagene). Names were converted to human gene symbols, whatever the organism studied; row order is not kept.

Column: supplementary_materials.pdf-0-Unnamed_0
Genes (6): GAPDH, TOPBP1, DBF4B, TAB1, CDC25A, CBX5
